Paper: PMC6020133
Gene lists read by software from the paper's tables and supplementary files (Rummagene). Names were converted to human gene symbols, whatever the organism studied; row order is not kept.

Column: mmc9.docx-0-Gene_Name
Caption: Supplementary Table 1
Genes (36): IFI44L, LAMA3, OLIG2, LILRA2, MXRA8, KIR3DS1, ENHO, LILRA6, IFIT3, CMPK2, SCGB3A1, SDC3, KRT19, SIGLEC1, ZCRB1, VPS28, P2RY2, MYRF, LST1, LILRB3, GTF2I, RPSA2, CCL23, FN1, OTOF, PGM5, C4BPA, EOLA1, IFI44, RPS17, AXL, GATM, C1QB, ORM1, RSAD2, USP18
